Source: Rummagene, which extracts columns of genes from supplementary tables. Genes are given as human symbols even where the study used another organism, and not in the table's order.

Genes (24): ADRA1B, AAK1, PTK2, DAB2, HRAS, LPAR1, PRKCB, PRKCE, EPS8, FGFR1, PIK3R1, BCAR1, RAF1, PRKCD, PRKCG, EPS15L1, PLCG1, ITSN1, PLCG2, GRB2, PAK4, CBL, ERBB2, PRKCZ
Column: NIHPP2024.05.16.594559v1-supplement-1.pdf-0-HUGO

Genes (26): TNS3, PRKCB, SOS1, LDLR, ADRB2, ARRB2, FLOT1, TNS2, ACTN1, TFRC, LDLRAP1, EPS15, SRC, MAPK1, DNM2, PIK3C2A, HIP1R, YWHAE, KRAS, CAV1, DOK1, AKAP12, TGFBR1, BRAF, TNS1, EGFR
Column: NIHPP2024.05.16.594559v1-supplement-1.pdf-1-Unnamed_1

Genes (5): MAP3K1, EGFR, GAB1, NUMB, CLTA
Column: NIHPP2024.05.16.594559v1-supplement-1.pdf-2-Unnamed_1

Paper: PMC11188102
